Paper: PMC6825243
Gene lists read by software from the paper's tables and supplementary files (Rummagene). Names were converted to human gene symbols, whatever the organism studied; row order is not kept.

Column: 41598_2019_Article_50963.nxml--Gene_symbol
Caption: an overlap of 98.2%. Expression of 130 genes was specific to bronchial epithelium, while 14**5**  Top 20 genes differentially expressed between nasal and bronchial brushes (|Log2FC| >1.5, FDR < 0.05)PAX6CPA4MUC21GDPD3CERS3XDHPAX3VGLL1C8orf34S100A4PI3SIX3SPRR2AFGF14CNTN3PAX7GALNT14ANKRD22CD36UCA1
Genes (19): ANKRD22, C8orf34, CD36, CERS3, CNTN3, CPA4, FGF14, GALNT14, GDPD3, MUC21, PAX3, PAX6, PAX7, PI3, S100A4, SIX3, SPRR2A, VGLL1, XDH
